Paper: PMC11282973
Source: Rummagene, which extracts columns of genes from supplementary tables. Genes are given as human symbols even where the study used another organism, and not in the table's order.

Column: main.nxml-Table_1-Univariate_Cox_regression_analysis-_significant_genes
Genes (6): ACTG1 B2M HRG HSPA6 KNG1 PPIA
